Paper: PMC9168373
Source: Rummagene, which extracts columns of genes from supplementary tables. Genes are given as human symbols even where the study used another organism, and not in the table's order.

Column: DataSheet1.xlsx-S3_GENE-Supplementary_Table_S3_Differentially_expressed_genes_of_TME_phenotypes_in_the_TCGA_cohort; DataSheet1.xlsx-S3_GENE-Unnamed_1
Caption: Click here for additional data file
Genes (77): A2M ABCB1 ABI3BP ADAMTS1 ADAMTS8 ADH1B ART4 ATP1A2 ATP8A1 C1orf116 C7 CA3 CCL14 CCL19 CD19 CD27 CD37 CD69 CD79A CHI3L2 CHRDL1 CNTFR COL4A3 COL4A4 CPM CR2 CRY2 CXCL12 CXCL13 DNASE1L3 DUSP1 EMP2 FAM107A FGF7 FOSB GADD45B GFRA1 HAS1 HSPB3 HSPB6 IVL JUN JUND KCNA5 KLF2 MAL MMRN1 MS4A1 MYL3 MZB1 NR4A1 NR4A2 NR4A3 PDE2A PGM5 PLK1 PLLP PPP1R15A PRG4 PTGDS RASGRP2 RFX2 SCTR SELE SELENBP1 SGCA SLPI SOX17 TBX4 TCF21 TMOD1 TMPRSS2 TNFRSF17 TNR TSC22D3 VPREB3 ZFP36
